Gene lists read by software from the paper's tables and supplementary files (Rummagene). Names were converted to human gene symbols, whatever the organism studied; row order is not kept.

Genes (5): CCL2, CRP, IL6, KRIT1, TNF
Column: nutrients-09-00900.nxml--Biomarker
Caption: results by focusing on distinct regions (1 MB or smaller) containing the significant interactions. **Table 2**  Summary of eight regions (1MB or less) of significant SNP × FA interactionsIL6MCP1ICAMTNFCRPCAM

Paper: PMC5579693
